Paper: PMC6722495
Source: Rummagene, which extracts columns of genes from supplementary tables. Genes are given as human symbols even where the study used another organism, and not in the table's order.

Column: bsr-39-bsr20190187.nxml--Genes_symbol
Caption: were down-regulated. The top ten up- and down-regulated DEGs in PE are shown in **Table 1**  The top 10 up- and down-regulated DEGsCRHCGAKISS1CGB5PAGE4PSG3PSG4CGB8PSG2PSG9GSTA1FCN1CCL2CCL18PI3LTBLYZCD48AMICA1SPP1
Genes (20): CCL18 GSTA1 CGB5 PSG4 PAGE4 CGB8 PSG3 CGA KISS1 CD48 PSG9 CRH LYZ SPP1 LTB PI3 JAML CCL2 FCN1 PSG2
